Gene lists read by software from the paper's tables and supplementary files (Rummagene). Names were converted to human gene symbols, whatever the organism studied; row order is not kept.

Genes (5): HPRT1 PGK1 POLR2A RPS13 TBP
Column: pone.0170121.s006.docx-0-Gene_name
Caption: of target sequences. All samples were run in triplicate. Primer sequences are listed in **S2 Table**  Primer sequences and expected amplicon sizes for real-time qPCR.(DOCX)  Click here for additional data file

Paper: PMC5240986
